Source: Rummagene, which extracts columns of genes from supplementary tables. Genes are given as human symbols even where the study used another organism, and not in the table's order.

Genes (140): ROS1, NOX4, JPH3, CDH6, LDLRAD4, RNF128, PDE2A, THBS4, PITPNM3, ABTB3, SP5, ALDH3A1, MPP4, SAMD11, DLK1, TMEM92, DRAXIN, DACT1, FDCSP, CDH19, FLRT3, HBEGF, PMEPA1, ADAMTS18, KRT17, SERPINE1, CSF2, LRRC17, NCF2, ELN, HTR2B, FIBCD1, PRSS3, NOTUM, GCNT3, DAB1, ODAPH, ANO1, SEMA7A, MMP13, KANK4, ST8SIA6, PLEK2, STEAP4, PCDH19, SMIM43, TREM1, IL23A, SLC7A14, DAPK1, MT1G, SPTB, CILP, LGR6, IL11, SLC38A8, KCNH1, SCG2, INSYN2A, ELFN2, RASGEF1B, KCNN4, CGA, BHLHE41, AMTN, ISLR2, COL22A1, RAP1GAP, PRG4, E2F8, PNPLA5, ATG9B, DOC2B, CCN2, TPM1, ANGPTL4, ELMOD1, MYOM3, GABRA3, WNT7B, SOSTDC1, RASL11B, AMZ1, NKD1, PLEKHA7, NGFR, ST6GAL2, IGFN1, CRLF1, KCNK12, ADH1B, PPP1R14C, OPCML, PHOSPHO1, BICDL2, TYRP1, CLDN14, SP6, KRT14, KCNK9, HCRTR1, UMODL1, FGF1, SLC29A1, KRT16, CLDN11, TSPAN13, HMGCLL1, FSTL3, EGLN3, ITGB6, TNFSF11, SUSD4, SCN3A, APCDD1L, SOST, SYNDIG1, UNC5D, PDE4C, SPTSSB, TNFSF18, PANX3, PKP1, ARC, COXFA4L3, CXCL13, SCX, ANO4, VWC2, EGR2, TSPAN2, IFNE, COL10A1, RGS1, LMCD1, MDFI, ASCL2, DNAJC12, ADAMTS8, ESM1
Column: 12903_2021_1913_MOESM1_ESM.xlsx-Milk_versus_Control-GeneSymbol
Caption: genes being at least ninefold up- and down-regulated by milk (Additional file 1: Table **S1**)  Additional file 1: Table S1. RNA sequencing of gingival fibroblasts exposed to milk revealed a total number of 142 genes being at least nine fold up- and down-regulated by milk and 99 genes, were blocked by the inhibitor for the TGF-β receptor typeI kinase

Genes (142): ANO4, PKNOX2, KCNK9, ABTB3, PI16, SAMD11, PLPP4, AZIN2, LRRC17, IL11, KCNC1, NR0B1, CLDN11, F2RL1, HMGCLL1, LHX6, TMEM92, ODAPH, KCNK12, PMEPA1, COL10A1, PHOSPHO1, CILP, DACT1, KRT14, COL22A1, SOSTDC1, CXCR4, ANXA3, ELN, SCX, MBP, IFNE, FGF1, PRL, DAB1, SP5, FIBCD1, TSPAN13, ROS1, ZNF365, SOST, PTCHD1, PANX3, RAP1GAP, FLRT3, ADH1B, UNC5C, CCR1, PRSS3, ST6GAL2, SAMD12, GABRA3, PTX3, CCN2, CD24, ITGB6, TYRP1, GCNT3, NOX4, TNFSF11, PCDH19, KANK4, KCNJ6, CXCL13, TNFSF18, ESM1, PITX3, PLEK2, PNPLA5, ELMOD1, CLEC18B, RXFP3, PPP1R14C, NGFR, SPTSSB, KCNG1, MYOM3, RASD2, BGN, KCNH1, RASGEF1B, GRM5, MCTP1, LGR6, COMP, DRAXIN, PRG4, NFATC2, TSPAN2, NCF2, NOTUM, CDKL2, CLDN14, NKD1, KRT16, NOS1, EFHD1, DNAH17, INSYN2A, CDH19, KCNN4, AMZ1, SMIM43, ABCG1, C10orf105, ISLR2, STEAP4, AMTN, LDLRAD4, SUSD4, ADAMTS18, HCRTR1, AIRE, SLC29A1, ID1, LMCD1, PKP1, FDCSP, RASL11B, DOC2B, CRLF1, OPCML, MMP13, SP6, ARHGAP20, SEMA7A, UMODL1, AMIGO2, ST8SIA6, EML5, SYNDIG1, MPP4, SLC7A14, JPH3, SLC38A3, BICDL1, ADAMTS16, DCDC2C, CDH6, EGR2, VWC2
Column: 12903_2021_1913_MOESM1_ESM.xlsx-Milk_SB431542_versus_Milk-GeneSymbol

Paper: PMC8597240
